Source: Rummagene, which extracts columns of genes from supplementary tables. Genes are given as human symbols even where the study used another organism, and not in the table's order.

Genes (9): PTPRC, CD19, CD27, CD69, IL17A, CCR6, CD8A, SELL, CD4
Column: nihpp-2023.10.02.560561v1.nxml--Target
Caption: CD45CD4CD8CD11bTCRgdViabilityLy6GCD69CD62LCCR6CD27Ly6CIL-17AIFN-gTCRβCD19CD3

Paper: PMC10592965
